Paper: PMC8907717
Source: Rummagene, which extracts columns of genes from supplementary tables. Genes are given as human symbols even where the study used another organism, and not in the table's order.

Column: fonc-12-816884.nxml--Symbol
Caption: miRNAs ( Table 3 ). The top 10 differentially expressed mRNAs are listed in **Table 4**  The top 10 upregulated and downregulated mRNAs in GCSCO2ROD1TNFSF15CDC25CCDC25BCDC25AKIF14LPGAT1NCAPD2CDC20KCNE2P2RY14SGSM2SNAP91RHOBTB1TLK1PJA2JAKMIP2DNAJC6RIMS3
Genes (20): SNAP91 TNFSF15 JAKMIP2 LPGAT1 CDC25A CDC25B CDC25C TLK1 RIMS3 DNAJC6 CDC20 PTBP3 SCO2 SGSM2 NCAPD2 PJA2 KCNE2 KIF14 P2RY14 RHOBTB1
